Gene lists read by software from the paper's tables and supplementary files (Rummagene). Names were converted to human gene symbols, whatever the organism studied; row order is not kept.

Genes (7): IFNG IL10 IL17A IL22 IL27 IL4 IL6
Column: 12877_2021_Article_2030.nxml--Mediator
Caption: the pro-inflammatory and anti-inflammatory mediators investigated in this study are presented in the Table **2**  Pro-inflammatory and anti-inflammatory mediatorsIFN-gammaIL-1betaIL-1RAIL-4IL-6IL-8 (CXCL8)IL-10IL-17IL-22IL-27TNF- α

Paper: PMC7844975
